Gene lists read by software from the paper's tables and supplementary files (Rummagene). Names were converted to human gene symbols, whatever the organism studied; row order is not kept.

Genes (14): FBLN2, ADK, PTGIS, EPHX1, GAS2, EPHB3, FZD2, OSMR, HMGB1, NRP1, TPBG, HMGA1, CD248, THBS1
Column: pone.0038954.s001.doc-0-Unnamed_0
Caption: was used for determining fold changes. For a complete list of utilized primers see **Table S1**  Sequences for primers used in real time RT-PCR verification of candidate MSC markers in CD105+ and CD105− stroma. (DOC)  Click here for additional data file

Paper: PMC3374805
